Paper: PMC12116846
Source: Rummagene, which extracts columns of genes from supplementary tables. Genes are given as human symbols even where the study used another organism, and not in the table's order.

Column: 41467_2025_60158_MOESM4_ESM.xlsx-F_4d-Unnamed_0
Genes (14): CCL2 CCL3 CD274 CXCL9 FAP HGF ICAM1 IL17A IL6 MMP13 MMP3 TIMP1 TNF VEGFA

Column: 41467_2025_60158_MOESM4_ESM.xlsx-SF_5a-Unnamed_0
Genes (11): CCL3 CD274 CXCL9 FAP HGF IL17A IL6 MMP13 MMP3 TIMP1 TNF
